Paper: PMC13653996
Gene lists read by software from the paper's tables and supplementary files (Rummagene). Names were converted to human gene symbols, whatever the organism studied; row order is not kept.

Column: v1.xml-Table_1-Genes
Genes (6): ACTB, AXIN2, CTNNB1, MYC, PLPP1, PTGS2
